Paper: PMC11532214
Source: Rummagene, which extracts columns of genes from supplementary tables. Genes are given as human symbols even where the study used another organism, and not in the table's order.

Column: 1672-9145-2024-56-10-1509.nxml--Gene
Genes (14): ULK1 METTL3 ALKBH5 FTO YTHDF1 METTL14 YTHDF2 YTHDF3 GAPDH MAP1LC3B YTHDC2 METTL4 WTAP YTHDC1
